Paper: PMC5778352 (part 1 of 2)
Gene lists read by software from the paper's tables and supplementary files (Rummagene). Names were converted to human gene symbols, whatever the organism studied; row order is not kept.

Column: NIHMS882628-supplement-supp10.xlsx-common-and-both-TOF-MOB-Unnamed_1
Caption: proteins that were dramatically down-regulated upon reprogramming and could serve as “contrasting hiPSC markers” (**Supplementary Table 10 (a–d)**
Genes (14): ANXA1 ANXA2 ANXA4 CAP1 COPG1 COTL1 G6PD HBB HBD HSPB1 MVP NAGK TLN1 TLN2

Column: NIHMS882628-supplement-supp10.xlsx-Common-but-only-TOF-or-MOB-Unnamed_1
Caption: proteins that were dramatically down-regulated upon reprogramming and could serve as “contrasting hiPSC markers” (**Supplementary Table 10 (a–d)**
Genes (109): ACTN4 ALDOC ANXA11 ANXA5 ANXA6 ANXA7 APMAP ARL6IP5 ARL8A ARL8B ARPC2 ARPC3 ARPC4 C6orf58 CALR CAP2 CAPG CD47 CD59 CD9 CDC42 CHP1 CLIC1 COMT COPA COPB2 COPE CSRP1 CTSA DCXR DNM2 DUS3L EHD1 EHD2 EHD3 ERP44 ESYT2 ETHE1 FDPS FLNA FN1 GET4 GMFB GNA14 GNAI1 GNAI2 GNAI3 GNAO1 GNAT3 GRHPR GRN GSTM2 GSTO1 H2AC25 HADHA HK1 INF2 LAMP1 LDHA LIMS1 MGLL MYH9 MYL9 NEFL NEFM NIBAN1 OSTF1 P4HB PAK2 PDIA5 PDXK PFDN4 PLEC PPIB PPP1CA PSME2 PYGB PYGL PYGM RAB10 RAB13 RAB14 RAB18 RAB2A RAB2B RAB32 RAB5A RAB5B RAB6B RAB7A RAB8B RAP1A RAP1GDS1 RAP2A RAP2B RAP2C RDH11 RHOJ RTN4 STAT1 STOM STX7 TMED5 TMED9 TPM2 TSN VAMP2 VAMP3 ZYX

Column: NIHMS882628-supplement-supp1.xls-Downreg-in-Biol-1-Unnamed_1
Caption: proteins differentially expressed between hiPSC derived from fibroblasts (SB5-MP1) and fibroblasts is shown in **Supplementary Table 1 (a–f)**
Genes (127): ABCD2 ACAT1 AIMP1 ANXA1 ANXA11 ANXA2 ANXA4 ANXA5 ANXA6 AP2B1 AP2M1 APMAP ARCN1 ARPC2 ARPC4 BASP1 C6orf58 CALD1 CALR CALU CAP1 CAP2 CAV1 CAVIN1 CD59 CDC37 CDC42 CHMP5 CLIC1 COPA COPB2 COPE COPG1 COTL1 CRYAB DCD DDOST EEF1G EHD2 EHD4 ERP44 ETFB FKBP2 FLNA FLNC FN1 G6PD GFAP GNAI1 GNAI3 GNAO1 GNAS GNS GRHPR H2AC25 HADHA HBB HBD HK1 HSPB1 HSPB7 IKBIP KRT7 KRT81 KRT83 KRT85 KRT86 LAMC1 LDHA LMNA LRP1 MAP1A MAP1B MVP MYH9 MYO1C MYOF NAGK NEDD8 NEFH NEFL NEFM NME1 NME2 NOMO1 NOMO2 NOMO3 P4HA2 P4HB PABPC4 PAFAH1B1 PAK2 PDXK PLEC PPIB PPP1CA PUF60 RAB13 RAB1A RAB21 RAB23 RAB2A RAB2B RAB5A RAB5B RAB5C RAB7A RAB8B RAP1A RAP1B RCN3 RDH11 RPN1 RRAS RRBP1 SNX17 SRP68 TFRC THY1 TLN1 TLN2 TNPO1 TPM1 TWF1 UAP1 VAT1 ZYX

Column: NIHMS882628-supplement-supp1.xls-Upreg-in-Biol-2-Unnamed_1
Caption: proteins differentially expressed between hiPSC derived from fibroblasts (SB5-MP1) and fibroblasts is shown in **Supplementary Table 1 (a–f)**
Genes (685): AAAS AACS AAMP AASS AATF ABCD2 ABCE1 ABCF1 ACACA ACADM ACOT7 ACSL3 ACSL4 ACTG1 ACTN3 ADAR ADD1 ADH5 AGPS AHCY AHSA1 AIDA AIMP1 AIP ALDH18A1 ALDH2 ANXA3 AP1B1 AP1G1 AP1M1 AP1M2 AP1S2 APEH APEX1 API5 ARFGEF1 ARIH2 ARL2 ARL3 ARMC1 ARMC8 ASNS ATP5ME ATP5MG ATP5MK ATP5PO ATXN10 BAG5 BAX BCAM BCAS2 BCAT1 BCCIP BDH2 BID BLMH BLOC1S1 BLVRB BMS1 BOLA2 BOP1 BRD7 BTAF1 BTF3 BUB3 BZW1 C1QBP CALB1 CAND1 CAPZB CARM1 CASP3 CBR1 CBS CBX3 CBX5 CCAR1 CCN6 CCS CCT6A CD2AP CDC37 CDC5L CDK1 CDK2 CDK3 CDK4 CDV3 CEBPZ CENPH CENPV CFDP1 CGNL1 CHD4 CHID1 CHMP5 CIAO2B CIRBP CISD2 CLPX CLU CMC1 CMC2 CNBP CNDP2 CNN2 CNOT7 COA4 COPS4 COX5A CPNE3 CPSF1 CPSF3 CPSF6 CRKL CSDE1 CSE1L CSNK2B CSRP2 CSTF2 CSTF3 CTBP2 CUL3 CWC27 CYB5A CYCS DCAF7 DCUN1D5 DDB1 DDX1 DDX10 DDX17 DDX18 DDX21 DDX23 DDX24 DDX27 DDX3X DDX42 DDX46 DDX47 DDX5 DDX50 DDX52 DDX54 DDX56 DDX6 DEK DFFA DHFR DHX15 DHX30 DHX36 DHX9 DKC1 DNMT1 DPM1 DPP3 DPPA4 DRG1 DTD1 EBNA1BP2 ECH1 ECI2 ECPAS EEF1B2 EEF1D EEF1G EEF2 EIF2A EIF3A EIF3B EIF3C EIF3D EIF3E EIF3F EIF3G EIF3H EIF3I EIF3J EIF3K EIF3L ELAVL1 ELOB ELOC EMC3 EMD ENAH EPCAM EPN1 ESRP1 ETFA EWSR1 EXOC5 F11R FADS2 FAS FBLL1 FEN1 FKBP4 FKBP5 FKBP8 FLNB FUBP1 FUBP3 FUS FXR1 G3BP2 GALK1 GAR1 GCN1 GCSH GFPT2 GLDC GLOD4 GLRX3 GMDS GNAI3 GNAQ GNL3 GNL3L GOLM1 GPC4 GPD2 GPX1 GPX4 GRSF1 GRWD1 GSPT2 GSTP1 GTF2I GTPBP4 H1-10 H2AC25 H2AZ2 HAT1 HBS1L HCCS HCFC1 HDAC1 HDAC2 HDGF HELLS HINT1 HIP1 HK1 HK2 HMGA1 HMGB1 HMGB2 HMGB3 HNRNPC HNRNPF HNRNPK HNRNPL HNRNPM HNRNPR HNRNPU HPRT1 HSD17B10 HSPA5 HSPA9 HSPB8 HUWE1 HYOU1 IDE IDI1 IGBP1 IL3RA ILF2 ILF3 IMMT IPO11 IPO4 IPO7 IPO9 ISOC1 IST1 ISYNA1 ITM2C JPT1 KDM1A KHSRP KIF11 KIF1A KIF2A KIF2C KIF5C KIFBP KPNB1 KRR1 LAMC1 LARP1 LARP4 LAS1L LASP1 LBR LCK LEMD3 LETM1 LGMN LIN7C LMNB1 LRRC1 LSM2 LSM3 LSM6 LUC7L LYAR MACF1 MAGOHB MAK16 MAT2B MATR3 MBD3 MCL1 MCM2 MCM3 MCM4 MCM5 MCM6 MCM7 MCMBP MDN1 MEMO1 MGST1 MRE11 MRGBP MRTO4 MSH2 MSH6 MTA1 MTAP MTX2 MYCBP MYEF2 MYG1 MYL6 NAA10 NAA15 NAA50 NACA NAMPT NASP NAT10 NCBP1 NCLN NFU1 NHP2 NMT1 NOC2L NOLC1 NONO NOP2 NOP56 NOP58 NPM1 NQO2 NSA2 NSUN2 NTPCR NUBP2 NUCB1 NUDC NUDT21 NUDT5 NUMA1 NUP35 NUP37 NUP43 NUP50 NUP54 NUP85 NUP93 NUP98 NXF1 NXN OAT OLA1 OPA1 OTUB1 OXSR1 PA2G4 PABPC1 PABPC3 PABPC4 PABPN1 PARK7 PARN PAWR PBDC1 PCBP1 PCBP2 PCBP4 PCCB PCNA PCNP PDCD11 PDCD4 PDCD5 PDCL3 PDIA3 PDIA4 PDPR PEBP1 PELP1 PFDN5 PGAM1 PGAM5 PGK1 PGM2 PHB1 PHB2 PHGDH PLCB3 PLD3 PLK1 PLRG1 PMM2 PMPCB PMVK PODXL POLDIP3 POLR1C POLR2B POLR2C PPIA PPID PPIL3 PPIL4 PPM1G PPME1 PPP1R3A PPP2R1A PPP4C PPP5C PRDX1 PRDX2 PRDX4 PRDX6 PRKDC PRKRA PRMT1 PRPF19 PRPF3 PRPS1 PSIP1 PSMD1 PSMD2 PSMD3 PSMD4 PSMD6 PSMD8 PSME1 PSMG1 PSMG2 PSPC1 PTBP1 PTBP2 PTH2 PTK7 PUS7 PWP2 PYM1 QKI RAB12 RAB30 RAB34 RAB37 RAB3A RAB3B RAB3C RAB3D RAB43 RAB4B RABL6 RAC1 RAD21 RAD50 RALA RALY RAN RBBP4 RBBP7 RBM14 RBM17 RBM25 RBM28 RBM39 RBM4 RBM42 RBM4B RBM8A RBMX RBP2 RBPMS RCC1 RCC2 RFC2 RFC3 RFC4 RGS11 RHOA RIDA RIF1 RNF20 RNF40 RPAP3 RPF2 RPL14 RPN1 RPP30 RRM1 RRP1 RRP12 RRS1 RTCB RTF1 RWDD1 SAE1 SAFB SALL2 SALL4 SAMM50 SAR1A SARNP SART3 SCO1 SCRIB SEC63 SELENOH SET SF3A1 SF3A3 SF3B1 SF3B2 SF3B3 SFPQ SFXN1 SHC1 SHPK SIN3A SKIC8 SLIRP SMARCB1 SMC1A SMC3 SMC4 SMU1 SND1 SNRPD1 SNRPD2 SNRPD3 SNX12 SNX2 SNX6 SON SPCS1 SPIN1 SPIN3 SPTBN1 SRP14 SRP54 SRP68 SRPK1 SRRM2 SRRT SRSF1 SRSF2 SRSF3 SRSF4 SRSF5 SRSF7 SRSF9 SSRP1 SSU72 STAU1 STIP1 STK25 STMN1 STRAP STRBP STRN4 STX8 SUGT1 SUMO1 SUPT5H SYAP1 SYK SYNC TAB1 TACC3 TACO1 TAF15 TBCA TBCB TBL1X TBL3 TCEA1 TFAM TFB2M TFRC THOC6 THOP1 TIA1 TIAL1 TIMM13 TIMM50 TJP2 TKT TMA16 TMX1 TMX2 TNPO1 TNPO3 TOMM22 TOMM34 TOMM40 TOP1 TOP2A TOP2B TPD52 TPM1 TPM3 TPP2 TPR TPT1 TRA2B TRIM28 TRIM71 TRMT1 TSFM TSR1 TTC1 TUFM U2AF1 U2AF2 U2SURP UBA1 UBA3 UBE2C UBE2I UBE2M UBE2N UBE2O UBE2S UBE4B UBR4 UBTF UBXN7 UCHL1 UCK2 UMPS UPF1 UQCC2 UQCRB UQCRC1 UQCRC2 UQCRQ USO1 UTP3 VAMP8 VASP VDAC1 VDAC2 VRK1 WDFY1 WDHD1 WDR12 WDR18 WDR3 WDR46 WDR5 WDR74 WDR75 WDR77 WDR82 XAB2 XPO7 XRCC5 XRCC6 XRN2 ZMYM2 ZPR1 ZYX

Column: NIHMS882628-supplement-supp1.xls-Downreg-in-Biol-2-Unnamed_1
Caption: proteins differentially expressed between hiPSC derived from fibroblasts (SB5-MP1) and fibroblasts is shown in **Supplementary Table 1 (a–f)**
Genes (302): ABCD3 ACOT1 ACOT2 ACOX1 ACTN2 ACTN4 ADK AGTRAP AKT1 AKT3 ALCAM ALDOC AMD1 ANXA1 ANXA11 ANXA2 ANXA4 ANXA6 ANXA7 AP1S1 AP2A1 AP2A2 AP3M1 APLP2 APOA1 APOB ARL6IP5 ARL8A ARL8B ARPC2 ARPC3 ASAH1 BAG2 BASP1 BPNT1 C6orf58 CALD1 CAP1 CAPG CAV1 CAV2 CAVIN1 CCND1 CD151 CD44 CD47 CD59 CD81 CD9 CENPU CHP1 CKAP4 CNPY4 COMT COPG1 COPZ1 COTL1 CPT1C CRTAP CRYAB CSRP1 CTSA DAB2 DAD1 DCXR DDAH1 DDR2 DENR DHCR7 DNM2 DPP4 DUS3L EBP EEA1 EGFR EHD1 EHD2 EHD3 EMC2 EPS8 ERO1A ERVMER34-1 ESYT2 ETHE1 EVA1B FDPS FHL2 FHL3 FKBP2 FKBP9 FLNC FLOT1 FN1 FRMD6 G6PD GET4 GFAP GINM1 GMFB GMPPA GNA11 GNA14 GNAI2 GNAL GNAS GNAT1 GNAT2 GNAT3 GNS GOPC GPNMB GPX8 GREM1 GRN GSTM2 GSTO1 GSTT2 HBB HBD HEBP2 HEXB HGFAC HMOX1 HSPB1 HSPB6 HSPB7 IFIT5 IKBIP INF2 ISG15 ITIH3 ITM2B ITPA KLC2 KYAT3 LAMP1 LAMP2 LBH LDLR LIMA1 LIMS1 LMAN1 LMCD1 LMNA LMO7 LPXN LRP1 LRP10 LSM1 MAP1A MAP1B MBOAT7 MCFD2 MESD MGLL MLEC MMP1 MMP14 MMP2 MPZL1 MSH2 MSMO1 MT-CO2 MT1E MT1G MT1M MT1X MTDH MVP MXRA8 MYADM MYL9 MYO1C MYO1D MYOF NAGA NAGK NCEH1 NEFH NEFL NEFM NENF NIBAN1 NNMT NPC2 NQO1 NRBP1 NRP1 NSDHL NSF NT5C3A NUCB2 NUCKS1 OSTF1 P3H3 P3H4 P4HA1 P4HA2 PAK2 PALM2AKAP2 PARVA PDIA5 PDXK PEA15 PFDN4 PLEC PLIN1 PLIN3 PLOD1 PLOD3 PLPP3 PLS3 PML POLR2D PPIC PRAF2 PREP PRRC1 PSME2 PTGIS PTGR1 PTPA PTTG1 PYGB PYGL PYGM PZP RAB10 RAB14 RAB18 RAB21 RAB23 RAB2A RAB31 RAB32 RAB6B RAP1GDS1 RAP2A RAP2B RAP2C RCN1 RCN2 RCN3 RHEB RHOC RHOJ RND3 RRAGA RRAS RTN4 SBDS SCRN1 SEC13 SERPINE1 SFXN3 SLK SNX1 SNX17 SNX3 SPAG9 SSBP1 STAM STAT1 STMN2 STOM STT3A STX12 STX7 SURF4 SYPL1 TBL2 THAP2 THY1 TIGAR TIMP1 TIMP3 TLN1 TLN2 TMED5 TMED9 TOM1 TPBG TPD52L2 TPM2 TSN TWF1 TXNL1 TYRP1 UAP1 UBL3 UFL1 UFM1 UGDH UQCC1 VAMP2 VAMP3 VASN VAT1 VAT1L VBP1 XPOT YKT6

Column: NIHMS882628-supplement-supp1.xls-Upreg-in-Both-Unnamed_1
Caption: proteins differentially expressed between hiPSC derived from fibroblasts (SB5-MP1) and fibroblasts is shown in **Supplementary Table 1 (a–f)**
Genes (219): AASS ABCF1 ACACA ACOT7 ACSL3 ACSL4 AGPS ALDH2 APEH APEX1 API5 ARL3 ASNS ATP5MG BCAT1 BLMH BOP1 BTF3 C1QBP CAND1 CAPZB CBS CCN6 CCT6A CDK1 CENPV CHD4 CMC2 CNBP CNDP2 CNN2 COPS4 CPNE3 CYCS DDX1 DDX21 DDX3X DDX42 DDX50 DDX6 DEK DHX15 DRG1 EIF3A EIF3B EIF3D EIF3E EIF3F EIF3G EIF3K EIF3L ELOB ESRP1 EWSR1 F11R FADS2 FEN1 FKBP4 FUBP1 FUS GCN1 GFPT2 GLOD4 GPX4 GTF2I H1-10 H2AZ2 HAT1 HCFC1 HDGF HMGB2 HMGB3 HNRNPC HNRNPF HNRNPK HNRNPM HNRNPR HNRNPU HSPA9 HUWE1 HYOU1 ILF2 ILF3 IPO7 IPO9 JPT1 KHSRP KIF2A KPNB1 LARP1 LMNB1 LSM3 MAT2B MATR3 MCM2 MCM3 MCM4 MCM5 MCM6 MCM7 MSH2 MSH6 MTA1 MTAP NAMPT NASP NONO NOP56 NOP58 NPM1 NQO2 NSUN2 NUDT21 NUMA1 NUP35 NUP93 OTUB1 OXSR1 PA2G4 PABPC1 PABPN1 PARK7 PAWR PBDC1 PCBP1 PCBP2 PDIA3 PDIA4 PEBP1 PELP1 PHB1 PHB2 PHGDH POLDIP3 POLR2B POLR2C PPM1G PPP2R1A PRDX1 PRDX2 PRDX6 PRKDC PRMT1 PRPF19 PSIP1 PSMD1 PSMD2 PSMD3 PSMD4 PSME1 PSPC1 PTBP1 PTK7 PYM1 RALA RALY RAN RBBP4 RBBP7 RBM14 RBM39 RBM4 RBMX RBPMS RCC2 RFC2 RPL14 RTCB SAE1 SAFB SALL4 SAMM50 SET SF3A1 SF3A3 SF3B1 SF3B2 SF3B3 SFPQ SLIRP SND1 SPTBN1 SRRT SRSF3 SRSF7 SSRP1 STAU1 STIP1 STK25 STMN1 STRAP SYK SYNC TAF15 TBL3 TCEA1 TKT TOP1 TOP2A TOP2B TPD52 TPM3 TPP2 TPR TRIM28 TRIM71 TUFM U2AF2 UBE2I UBE2M UBE2N UCHL1 UPF1 UQCRC1 UQCRC2 VASP WDR12 XRCC5 XRCC6

Column: NIHMS882628-supplement-supp1.xls-Downreg-in-Both-Unnamed_1
Caption: proteins differentially expressed between hiPSC derived from fibroblasts (SB5-MP1) and fibroblasts is shown in **Supplementary Table 1 (a–f)**
Genes (56): ANXA1 ANXA11 ANXA2 ANXA4 ANXA6 ARPC2 BASP1 C6orf58 CALD1 CAP1 CAV1 CAVIN1 CD59 COPG1 COTL1 CRYAB EHD2 FKBP2 FLNC FN1 G6PD GFAP GNAS GNS HBB HBD HSPB1 HSPB7 IKBIP LMNA LRP1 MAP1A MAP1B MVP MYO1C MYOF NAGK NEFH NEFL NEFM P4HA2 PAK2 PDXK PLEC RAB21 RAB23 RAB2A RCN3 RRAS SNX17 THY1 TLN1 TLN2 TWF1 UAP1 VAT1

Column: NIHMS882628-supplement-supp3.xls-Downreg-Biol-1-Unnamed_1
Caption: The list of proteins differentially expressed between H9 and SB5-MP1 is shown in **Supplementary Table 3 (a–f)**
Genes (497): AAAS AATF ABCD2 ABCE1 ACADM ACAT1 ACOT9 ADD1 ADNP ADRM1 AGO1 AHSA1 AIMP1 ALDH18A1 ALDOA ALYREF ANK3 ANXA11 ANXA2 ANXA3 ANXA6 ANXA7 AP2M1 AP3B1 APEX1 ARAP1 ARPC2 ARPC3 ASF1A ASMT ASPH ATG3 ATP5MK ATP5PD ATP5PF ATXN10 AURKB BAG6 BCAS2 BCCIP BEND3 BID BOLA2 BROX BUB3 CALD1 CALU CAPSL CASP6 CASP7 CBX3 CBX5 CCDC6 CD209 CD2AP CDC5L CDR2 CDV3 CEBPZ CENPF CENPQ CFDP1 CHD3 CHERP CIAO1 CIAO2B COA4 COPA COPB1 COPG1 COPS6 COPS8 COPZ1 CORO7 COX5A CPSF1 CPSF2 CPSF6 CRK CRKL CSDE1 CSN3 CSNK2B CSRP2 CSTF2 CSTF3 CTBP1 CTBP2 CTDP1 CWC27 DAD1 DCTN1 DCUN1D1 DDAH1 DDAH2 DDI2 DDOST DDX23 DDX27 DDX46 DDX52 DFFA DHFR DHX36 DNM1L DOHH DPP3 DPPA4 DPY30 DR1 DUS4L ECH1 ECPAS EDC4 EIF2A EIF3C EIF3H EIF3I EIF3J EIF3M ELP1 ELP2 EMC1 EMD EMG1 ENAH ENY2 EPCAM EPHA1 EPN1 ERBB2 ERP44 ESF1 ESRP2 ESYT1 ETFB ETHE1 EWSR1 FANCC FBLL1 FDPS FHL2 FKBP2 FKBP3 FKBP5 FKBP8 FLNC FLOT1 FOXR1 FUS G3BP2 GALK1 GCN1 GCSH GFM1 GGA1 GGA2 GINS4 GLDC GMEB2 GMFB GMPPA GNAI1 GNAI3 GNAS GNAT2 GNL3 GPC4 GPD2 GPX1 GRHPR GRSF1 GRWD1 GSPT2 GSTO1 GSTT1 HACD3 HADHB HAO1 HBS1L HDAC1 HDAC2 HEBP2 HGS HINT2 HK1 HK2 HKDC1 HLTF HMGB1 HPRT1 HSD17B10 IDE IDH3A IDI1 IGF2R IL3RA IPO4 IRGQ ISOC1 ISYNA1 ITGAL ITGAM ITPK1 KDM1A KDM3B KHSRP KIF11 KIF2C KIF5A KIF5B KIF5C KIN KLC1 KNOP1 KRT35 KRT36 KRT38 KYAT3 LAMC1 LARP4 LAS1L LASP1 LETM1 LGMN LMAN1 LMNB2 LPP LSM2 LUC7L LYAR MACF1 MANF MBD3 MCCC2 MCMBP MEX3D MGST1 MLEC MOB1A MOB1B MRE11 MRTO4 MSRA MT-CO2 MTA2 MTDH MYL9 NAA10 NAA15 NAA50 NACA NACC1 NAT10 NCDN NHP2 NIT2 NLE1 NLRP2 NME1 NME2 NME7 NMT1 NOA1 NOL6 NOMO1 NOMO2 NOMO3 NPC2 NPFFR2 NPLOC4 NPM3 NRBP1 NSF NTPCR NUBP2 NUCB1 NUCKS1 NUDC NUFIP2 NUP43 NUP50 NUP62 NUP93 NUTF2 OAT OGA OGDHL OGT OLA1 OPA1 OTUB1 P4HA1 PABPC1 PAIP1 PAIP2 PAK1 PAK2 PAK3 PCCB PDCD11 PDCD5 PDIA3 PDXK PEPD PFDN4 PFDN5 PFDN6 PGM3 PGP PLD3 PLEC PLIN1 PLK1 PMPCB POLR1C POLR1G POLR2D POMP PPM1B PPME1 PPP1R12A PRDX3 PRPS1 PRPS1L1 PRPS2 PRRC1 PSMD5 PSME3 PSMF1 PTBP2 PTK2 PUF60 PUS7 PWP1 PWP2 PYGB PYGL QKI RAB13 RAB2A RAB2B RAB5A RAB5C RABL6 RAC1 RAC2 RAC3 RAD21 RAP1A RBM10 RBM12 RBM22 RBM27 RBM4B RBP2 RCN1 RCOR2 RDH11 RFC4 RFC5 RGPD1 RGPD2 RGPD3 RGPD4 RGPD5 RGPD8 RHEB RHOB RHOT1 RIC8A RIF1 RNF20 RNF40 RO60 RRBP1 RRM1 RRP1B RRS1 RSU1 RWDD1 RYR3 SALL2 SALL3 SAR1A SCFD1 SCRIB SEC63 SGTA SKIC8 SKP1 SMAD4 SMC1A SMC2 SMC3 SMYD5 SNRPA SNW1 SNX12 SNX3 SNX5 SNX6 SOCS5 SON SPC24 SPIN1 SRP19 SRP54 SRP68 SRPRB SRRM1 SRRM2 SRSF2 SRSF5 SRSF6 SRSF8 SRSF9 STAG2 STAT1 STK26 STRBP SUGP2 SUGT1 SUPT5H SUPT6H SURF6 SYAP1 SYMPK TACC3 TBCA TBCB TBR1 TCEA2 TFRC THOC6 THOP1 THY1 TIA1 TIAL1 TIGAR TIMM13 TIMM44 TIMM50 TJP2 TKT TLR3 TMED9 TMX1 TNIK TNPO1 TOMM22 TOMM40 TPD52L2 TPT1 TRAP1 TRIP6 TRMT1 TTYH2 TWF2 TXLNG UBA3 UBA6 UBE2C UBE2O UBE2S UBXN7 UCHL3 UCHL5 UFM1 UFSP2 UMPS UQCRH USO1 USP18 VAPA VAPB VBP1 VPS29 VPS35 VPS4B VRTN WBP11 WDFY1 WDR43 WDR53 WDR6 WDR77 XPO1 XPOT XRN2 ZC3HC1 ZFR ZMYM2 ZMYM3 ZPR1 ZW10 ZXDB

Column: NIHMS882628-supplement-supp3.xls-Upreg-Biol-2-Unnamed_1
Caption: The list of proteins differentially expressed between H9 and SB5-MP1 is shown in **Supplementary Table 3 (a–f)**
Genes (628): AAAS AACS AAMP AATF ABCD2 ABCE1 ABCF1 ACACA ACLY ACOT7 ACSL3 ADD1 ADH5 AGK AHSA1 AIDA AIMP1 AIP ALDH18A1 ANXA6 AP1B1 AP1G1 AP1M1 AP1S2 AP2A1 AP2B1 AP2M1 AP3B1 APEH APEX1 API5 APMAP APOE ARFGEF1 ARIH2 ARL2 ARL3 ARMC1 ARMC8 ARPC2 ARPC3 ARPC4 ARPC5 ATG3 ATOX1 ATP5ME ATP5MG ATP5PD ATP6V1D ATXN10 BAG5 BANF1 BAX BCAM BCAS2 BCAT1 BCCIP BDH2 BLMH BLVRB BMS1 BOLA2 BOP1 BRD7 BTAF1 BTF3 BUB3 BZW1 C1QBP CALB1 CAND1 CAP1 CAPZB CARM1 CBR1 CBS CBX1 CBX3 CCAR1 CCN6 CCS CCT6A CD276 CD9 CDC37 CDC5L CDK1 CDK4 CDV3 CENPH CENPV CFDP1 CGNL1 CHMP5 CIAO2B CIRBP CISD2 CLIC1 CLIC4 CLU CMC1 CMC2 CNBP CNDP2 COA4 COPA COPB1 COPB2 COPE COPG1 COPS4 COPZ1 COX5A CPNE1 CPSF3 CRK CSDE1 CSE1L CSN2 CSNK2B CSRP2 CSTF2 CSTF3 CTBP2 CUTA CYB5A DAD1 DCAF7 DCTN1 DCTN2 DCUN1D5 DDAH2 DDB1 DDOST DDX1 DDX10 DDX21 DDX23 DDX27 DDX3X DDX42 DDX46 DDX47 DDX5 DDX50 DDX54 DDX56 DECR1 DFFA DHFR DHRS7 DHX15 DHX36 DHX9 DPM1 DPP3 DPPA4 DRG1 DRG2 DTD1 ECH1 EEF1B2 EEF1G EEF2 EHD4 EIF2A EIF3A EIF3B EIF3C EIF3F EIF3G EIF3H EIF3J EIF3K EIF3L ELAVL1 ELOB ELOC EMC1 EMC3 EMD ENAH ESYT1 ETFA EWSR1 EXOC5 F11R FADS2 FAF2 FAS FBLL1 FDPS FKBP3 FKBP5 FKBP8 FLII FLNB FNTA FSCN1 FUBP1 FUBP3 FUS G6PD GALK1 GCN1 GCSH GFM1 GFPT1 GFPT2 GIPC1 GLOD4 GLRX3 GMDS GNA13 GNAI3 GNAQ GNL3 GNL3L GPC4 GPX4 GRHPR GRWD1 GSTP1 GTF2I GTPBP4 H2AZ2 HADHA HADHB HBS1L HCFC1 HDGF HEBP1 HELLS HINT1 HIP1 HK1 HMGA1 HMOX1 HNRNPC HNRNPF HNRNPK HNRNPM HPRT1 HSD17B10 HSPA5 HSPA8 HSPA9 HUWE1 HYOU1 IDE IDH3A IGBP1 IGF2R IL3RA ILF2 IPO11 IPO4 IPO5 IPO7 IPO9 ISOC1 IST1 ISYNA1 ITM2C JPT1 KDM1A KIF1A KIF2A KIFBP KPNB1 KRR1 KRT84 KTN1 LAMC1 LARP1 LBR LCK LEMD3 LIN7C LMAN2 LSM2 LSM6 LUC7L MACF1 MANF MAP4 MAT2B MCM2 MCM3 MCM4 MCM6 MCM7 MCMBP MEMO1 MFGE8 MGST1 MOB1A MOB1B MOGS MRE11 MRGBP MSH2 MT-CYB MTAP MTCH2 MTPN MTX2 MYCBP MYEF2 MYG1 MYH14 MYO1B NAA10 NAA15 NAA50 NAGK NAMPT NASP NCBP1 NCLN NEDD8 NFU1 NHP2 NIT2 NME1 NME2 NOC2L NOLC1 NOMO3 NONO NOP2 NOP56 NPLOC4 NPM1 NQO2 NSA2 NSDHL NUCB1 NUDC NUDT21 NUMA1 NUP37 NUP43 NUP85 NUP93 NUP98 NXF1 NXN OLA1 OTUB1 OXSR1 P3H1 P4HB PA2G4 PABPC1 PABPC3 PABPN1 PARK7 PARN PARP1 PCBP1 PCBP2 PCBP4 PCCB PCNP PDCD11 PDCD4 PDCD5 PDCL3 PDIA3 PDIA4 PDPR PEBP1 PELP1 PEPD PFDN5 PGAM4 PGAM5 PGK1 PGM1 PGM3 PHB1 PHB2 PHGDH PLCB3 PLD3 PLK1 PLPBP PLRG1 PMM2 PMPCB PMVK POLDIP3 POLR1C POLR2C PPIB PPID PPIL3 PPIL4 PPM1G PPME1 PPP1CA PPP1CB PPP1R12A PPP2R1A PRDX2 PRDX4 PRDX5 PRKRA PRMT1 PRPF19 PRPF3 PRPS1 PRPS2 PSIP1 PSMD1 PSMD2 PSMD3 PSMD4 PSMD5 PSMD6 PSMD8 PSME1 PSPC1 PTBP1 PTBP2 PTGIS PTH2 PTK7 PUF60 PUS7 PWP2 PYGB PYM1 QDPR QKI RAB10 RAB13 RAB15 RAB34 RAB6A RAB7A RAB9A RABL6 RAD21 RAD50 RALY RAN RAP1A RBBP4 RBM14 RBM17 RBM25 RBM39 RBM42 RBP2 RBPMS RCN3 RFC2 RFC4 RGS11 RHOA RHOC RHOG RIDA RIF1 RNF40 RPAP3 RPF2 RPN1 RPN2 RPP30 RRBP1 RRM1 RRP1 RRP12 RRS1 RSU1 RTF1 SAE1 SAFB SALL2 SALL4 SAMM50 SAR1A SAR1B SARNP SCO1 SCRIB SEC13 SEC63 SELENOH SET SF3A1 SF3A3 SF3B2 SF3B3 SFXN1 SHC1 SHPK SIN3A SKIC8 SLIRP SMC1A SMC3 SMC4 SMU1 SND1 SNRPD1 SNRPD2 SNRPD3 SNX12 SNX2 SNX5 SNX6 SNX9 SON SPCS1 SPCS3 SPIN1 SPIN3 SPTBN1 SRP54 SRP68 SRPK1 SRPRB SRRM2 SRSF2 SRSF3 SRSF4 SRSF5 SRSF6 SRSF8 SRSF9 SSRP1 SSU72 STAT1 STAU1 STIP1 STK25 STK26 STMN1 STRAP STRBP STRN4 STX8 SUGT1 SUMO1 SUPT5H TAB1 TACC3 TACO1 TBCA TBL1X TCEA1 TFAM TFB2M TFG TFRC THOC6 THOP1 THY1 TIA1 TIAL1 TIMM44 TJP2 TKT TLN1 TMA16 TMED7 TMX1 TMX2 TNPO1 TOMM34 TOP1 TPD52 TPD52L2 TPM4 TPP2 TPR TPT1 TRA2B TRIM28 TRIM71 TRIP6 TRMT1 TSFM TSR1 TUFM TXNRD1 U2AF1 U2AF2 U2SURP UBA1 UBE2C UBE2I UBE2M UBE2N UBE2O UBE2S UBE4B UBR4 UBTF UBXN7 UCK2 UMPS UQCC2 UQCRC1 UQCRQ USO1 UTP3 VAMP8 VASP VDAC1 VDAC2 VDAC3 VPS35 VRK1 WDFY1 WDR12 WDR18 WDR3 WDR46 WDR74 WDR75 XAB2 XRCC5 ZPR1

Column: NIHMS882628-supplement-supp3.xls-Upreg-Both-Unnamed_1
Caption: The list of proteins differentially expressed between H9 and SB5-MP1 is shown in **Supplementary Table 3 (a–f)**
Genes (27): ABCF1 AP1B1 AP2A1 ARL3 BANF1 CAND1 CBR1 CENPV CSE1L CUTA DDX50 GPX4 HNRNPC KIF2A MT-CYB NQO2 NUDT21 PGM1 PHGDH POLR2C PSIP1 PSMD3 RAB10 SALL4 SND1 STIP1 VDAC3

Column: NIHMS882628-supplement-supp3.xls-Downreg-Both-Unnamed_1
Caption: The list of proteins differentially expressed between H9 and SB5-MP1 is shown in **Supplementary Table 3 (a–f)**
Genes (33): ALYREF ANXA2 CALD1 COPS6 CPSF2 DCUN1D1 DDAH1 DR1 FLNC GMFB GNAS GSTO1 LYAR MCCC2 MYL9 NLRP2 NPC2 NPM3 OGA P4HA1 PAK1 PAK2 PAK3 PFDN4 PLIN1 POLR2D PRRC1 TMED9 UBA6 VAPA VBP1 XPO1 XPOT

Column: NIHMS882628-supplement-supp2.xls-Upreg-in-Biol-2-Unnamed_1
Caption: expressed between hiPSC derived from CD34+ hematopoietic cells (iNC-01) and PBMC is shown in **Supplementary Table 2 (a–f)**
Genes (592): AAAS AASS ABCD2 ABCE1 ABCF1 ACACA ACAT1 ACLY ACOT7 ACOT9 ACSL3 ACSL4 ACTB ADAR ADD1 AGK AGPS AHCY AIF1L AIFM1 AIMP1 AIMP2 ALDH18A1 ALDOB ALYREF AP2A1 AP2A2 AP2B1 AP3B1 API5 APOE ARL3 ATAD1 ATG4B ATP5ME ATP5PO ATXN10 BACC1 BAG2 BAG6 BAX BCAT1 BCCIP BDH2 BTAF1 BUB3 BZW1 BZW2 CALB1 CALB2 CALD1 CALU CARM1 CASP3 CBR1 CBS CBX5 CCAR1 CCS CCT6A CD2AP CDC37 CDC5L CDK1 CDK13 CDK17 CDK18 CDK2 CDK3 CDK6 CDK9 CENPH CHD4 CHID1 CIAO2B CIRBP CISD2 CKAP4 CLIC4 CLU CMC2 CNBP CNN3 COPB1 COPB2 COPG2 COPS4 COPS8 COPZ1 COX5A CPSF1 CPSF2 CPSF3 CPSF6 CPT2 CREB1 CRK CSDE1 CSE1L CSNK2B CSRP2 CSTF1 CSTF2 CTBP1 CTH CUL3 CUTA CYB5A CYCS DAD1 DCAF7 DCTN3 DDAH2 DDB1 DDTL DDX1 DDX21 DDX23 DDX3X DDX3Y DDX42 DDX46 DDX47 DDX5 DDX6 DEK DERA DFFA DHFR DHX15 DHX36 DNAJC19 DPM1 DPPA4 DRG1 DSG2 DUT EBNA1BP2 ECPAS EEF1A1 EEF1G EEF2 EHD4 EIF2A EIF3A EIF3B EIF3C EIF3E EIF3F EIF3H EIF3I EIF3J EIF3L EIF3M ELAVL1 ELOB EMC1 ENAH EPCAM EPHA1 ERP29 ESRP1 EWSR1 FADS2 FAF2 FAS FEN1 FKBP3 FKBP4 FKBP5 FKBP8 FLNB FNTA FSCN1 FUBP1 FUBP3 FUS G3BP1 G3BP2 GALK1 GAR1 GCN1 GFM1 GFPT1 GGH GLDC GLOD4 GLRX3 GLYR1 GNAT1 GNAT2 GNL3 GNPNAT1 GNS GOLM1 GPC4 GPD2 GRHPR GRWD1 GSPT2 GSTZ1 GTF2I GTPBP4 H1-10 H2AC25 HACD3 HAT1 HDAC2 HEBP2 HK2 HMGA1 HMGN1 HNRNPF HNRNPK HNRNPL HNRNPM HNRNPU HSD17B10 HSDL1 HSPA9 HSPB8 HUWE1 HYOU1 IDE IDH3A IGF2R IKBKG IL3RA ILF2 ILF3 IMMT IMP3 IPO4 IPO5 IPO7 IPO9 IRGQ ISCA2 ISG15 ISYNA1 JPT1 KDM1A KDM3B KHSRP KIF11 KIF1A KIF22 KIF2B KIF2C KIF5A KIF5B KIF5C KLC1 KLC2 KRT7 KRT8 KRT84 KTN1 KYAT3 LARP1 LAS1L LASP1 LETM1 LGMN LIN7C LMNA LMNB2 LSM12 LSM3 LSM6 LYAR MAGOHB MAK16 MAP1B MAP1S MAP4 MAT2B MATR3 MCM2 MCM3 MCM4 MCM5 MCM6 MCM7 MCMBP MDN1 MFGE8 MGST1 MMS19 MOGS MPI MRE11 MRM3 MRPL58 MRTO4 MSH2 MSH6 MSI2 MSMO1 MTA1 MTCH2 MTFP1 MYO1B NAA15 NACA NASP NAT10 NEDD8 NELFB NELFE NFYB NHP2 NLE1 NLRP2 NME1 NMT1 NOL11 NOLC1 NOMO1 NOMO2 NOMO3 NONO NOP2 NOP56 NOP58 NPM1 NPRL3 NRDC NSA2 NSDHL NSUN2 NSUN5 NUBP2 NUCKS1 NUDC NUDT21 NUDT5 NUMA1 NUP35 NUP50 NUP62 NUP93 NUTF2 NXN OAT OLA1 OPA1 OSTC OTUB1 OXSR1 PABPC3 PABPC4 PABPN1 PAIP1 PAK1 PAK2 PAK3 PARP1 PAWR PBDC1 PCBP1 PCCB PCNP PDCD11 PDCD4 PDCD5 PDCL3 PDIA4 PEBP1 PELP1 PEPD PFDN2 PGAM5 PGP PHB1 PHB2 PHGDH PLCB3 PLD3 PLIN3 PLK1 PMM2 PNO1 PNPT1 PODXL POLDIP3 POLR1C POLR2C PPID PPIL3 PPP4C PPP5C PRAF2 PRDX4 PRKDC PRMT1 PRPF19 PSIP1 PSMD1 PSMD2 PSMD3 PSMD4 PSMD5 PSMD6 PSME3 PSMG1 PSMG2 PSPC1 PTBP1 PTBP2 PTBP3 PTCD3 PTH2 PTK7 PTMA PTPA PUF60 PUS7 PWP2 PYCR2 RAB12 RAB13 RAB30 RAB37 RAB3C RAB4A RAB4B RABL6 RAD21 RAD50 RALA RALY RAN RBBP4 RBBP7 RBM12 RBM14 RBM17 RBM25 RBM28 RBM39 RBM4 RBM47 RBP2 RBPMS RCC1 RCC2 RCN1 RDH11 RFC2 RFC3 RFC4 RFC5 RGPD3 RGPD4 RGS11 RIDA RO60 RPL14 RRBP1 RRM1 RRP12 RRS1 RTCB SAE1 SAFB SALL2 SAR1B SARNP SART3 SCFD1 SCP2 SCPEP1 SCRIB SEC13 SEC63 SF3A1 SF3A3 SF3B1 SF3B2 SF3B3 SFPQ SGTA SHPK SKIC8 SKP1 SLIRP SMARCB1 SMC1A SMC2 SMC3 SMYD5 SND1 SNRPD2 SNW1 SNX1 SNX12 SNX2 SNX3 SNX5 SPCS3 SRP14 SRP19 SRP54 SRP68 SRP72 SRPRB SRRT SRSF3 SRSF4 SRSF5 SRSF6 SRSF9 SSRP1 STAT1 STAT3 STAU1 STK25 STK26 STMN1 STT3A STX8 SUGP2 SUGT1 SYK SYMPK SYNC TACO1 TAF15 TBCA TBCB TBCD TBL3 TFRC THOC6 THY1 TIA1 TIAL1 TIMM13 TIMM23 TIMM44 TMCO1 TMX1 TMX2 TNPO1 TNPO3 TOP1 TOP2A TOP2B TPR TRA2B TRAP1 TRIM28 TRIM71 TRMT1 TRRAP TSFM TTC1 TTC38 TUFM U2AF1 U2AF2 UBA1 UBE2C UBE2I UBE2K UBE2S UBTF UBXN1 UCHL1 UCHL3 UFM1 UGDH UMPS UPF1 UQCRC1 USO1 UTP15 UTP18 UTP3 VAPB VDAC2 VSX2 VTA1 WDR70 WDR74 WDR77 XPO1 XPO5 XPOT XRCC1 XRN2

Column: NIHMS882628-supplement-supp2.xls-Downreg-in-Biol-2-Unnamed_1
Caption: expressed between hiPSC derived from CD34+ hematopoietic cells (iNC-01) and PBMC is shown in **Supplementary Table 2 (a–f)**
Genes (259): ACAA1 ACADM ACTN1 ACTN4 ADH5 ALDOA ALDOC ANXA1 ANXA2 ANXA3 ANXA4 ANXA5 ANXA6 ANXA7 AP1G1 AP1M1 APMAP ARF1 ARL6IP5 ARL8A ARPC2 ARPC3 ARPC4 ARPC5 ATP5PD BANF1 BID BIN2 BLVRB BPI BRK1 BST1 C6orf58 CAB39 CAMP CAP1 CAPG CAPZB CAVIN2 CCL5 CD177 CD226 CD36 CD47 CD59 CD9 CDC42 CHIT1 CHP1 CLIC1 CNN2 CNPY2 COMT COPE COPG1 COTL1 CPNE3 CRKL CSK CSRP1 CTSA CTSG CYP21A2 DBNL DCTN1 DCXR DECR1 DEFA1 DLD DUS3L EFHD2 EHD1 EHD3 EIF3D EIF3K ETHE1 F11R F13A1 FDPS FERMT3 FHOD1 FLII FLNA FLOT2 FOLR3 G6PD GET4 GLIPR2 GMFB GMFG GNA14 GNAI1 GNAI2 GNAI3 GNAO1 GNAQ GNAZ GP1BA GP1BB GP5 GP9 GPX1 GPX4 GRB2 GRN GSTM1 GSTM2 GSTM4 GSTM5 GYS1 HADHB HBB HBD HBE1 HBG1 HBG2 HBZ HINT2 HK1 HK3 HNRNPR HPRT1 HPSE HSPA5 HSPA8 HSPB1 ICAM3 IGLL5 ILK INF2 LCN2 LDHA LIMS1 LIMS2 LMAN2 LMNB1 LRCH4 LSM2 LSP1 LTBP1 LYN MANF MECP2 MEMO1 MGA MGLL MMP8 MMP9 MMRN1 MNDA MOB1A MOB1B MT-CYB MTPN MVP MYH9 MYO1E MYO1F NAGK NAMPT NCF1 NCF2 NCF4 NCKAP1 NEFL NEFM NIBAN1 NQO2 ORM1 OSTF1 P4HB PADI4 PARVB PDXK PECAM1 PFDN4 PGK1 PGK2 PGM1 PGM2 PIMREG PLEK POTEE PPBP PPIB PPP1CA PPP2R1A PRDX5 PRDX6 PRG2 PRG3 PRTN3 PRUNE1 PSME1 PTPRC PTX3 PYGB PYGL RAB10 RAB14 RAB18 RAB29 RAB32 RAB3A RAB6A RAB6B RAB7A RAB8A RAC1 RAC2 RAP2A RAP2B RAP2C RASA3 RHOG RHOJ RHOQ RNASE3 RPIA RPN2 S100P SCN2A SMDT1 SNRPD1 SPAG1 SRC STK4 STOM STX11 STX7 SULT1A1 SULT1A2 SUMO1 SUMO2 SUMO3 SUMO4 TBXAS1 TGFB1 TKT TLN1 TLN2 TMED5 TMED9 TMOD3 TPD52 TPM2 TPM4 TSN TWF2 UQCRC2 VAMP2 VAMP3 VASP VDAC3 VPS35 VWF WDR1 WDR44 ZYX
